Paper: PMC12753515
Gene lists read by software from the paper's tables and supplementary files (Rummagene). Names were converted to human gene symbols, whatever the organism studied; row order is not kept.

Column: Table2.XLSX-all_G5_genes-Unnamed_7
Genes (5): MAOA SMOX TTPA ACOX2 PROS1

Column: Table2.XLSX-G5-specific_up_only-ABCA8
Genes (350): DERL2 SCT ARPC5 MED21 ETFRF1 DICER1 MRPL1 TSNAX TATDN3 MGST3 CENPV ZBTB8B SMIM8 DOK7 GREM1 SNAPC5 FBXO22 ZFP30 SMYD2 LEPR FRAS1 EPS8 IDI1 GPR160 TIMM9 FBXO41 TMEM183A EHBP1 GPR27 MNMIP1 SOCS2 RASSF8 SMAP1 PIK3CG MC1R FBXO4 ARHGAP5 LPAR6 RHOU ERGIC2 SYNCRIP RRP15 RNGTT MLF1 TMCO1 FAM149B1 CHN1 TNFRSF11B ALX4 GPR88 DNM3 MAGI2 EFNA3 ZNF181 PPCS NPL POLR3GL WWTR1 LIMK2 NMRAL1 NADK2 RWDD2A DUSP12 RILP RFLNB DAAM1 LIN7B PPEF1 MTERF2 SCFD1 NBPF3 RECQL TXNDC17 IFT57 CA5B NECAP1 ATG4A RANBP6 SYT14 CHCHD1 FAM133A DDHD2 TSEN15 HIBADH FAM169A FAM217B TIPRL UFC1 SLC22A3 HYKK NCOR2 LGALSL LAMA5 UCP2 DNAL1 PFDN4 C1orf53 NLRP11 KCTD3 RESF1 BCKDHB KCNJ6 GJB2 SNAI1 PFN2 GPR180 METTL5 GCNT4 ZNF790 CNTN2 KIN GYG1 ABCB7 MEGF6 CNPY2 LIX1L PPP1R3C RAB4A KLHDC2 MBOAT2 SC5D MIF4GD ZNF232 SAT2 HOXA13 DAPK2 IMPACT SINHCAF CLEC2B RO60 RPGRIP1L NDUFS4 PAQR9 SCCPDH DDT OXCT1 SELENOT MDH1B ALDH6A1 SAMD11 GMPS MUC15 CERS6 TMSB4X HACD1 MYO6 YWHAE PLPP1 AK3 GPCPD1 AFG3L2 PDGFD CD55 LRRCC1 RPL26 ATP5F1E SMIM26 PAM GTF2H3 SLC9A9 NOSTRIN DDAH1 ACP6 GSG1L IFT52 COX7A2 SPINT2 HLTF AGTPBP1 ZNG1A HOPX C1QBP NEURL2 SEC23A SLC46A3 COX7C RANBP17 MORN2 BPNT1 UCHL5 ELOVL4 ADAMTSL3 KIAA0753 ZC3H6 MAP3K7 PRPF40B PLXNC1 SPAG16 ZNF607 GJD3 RERG ACBD6 PIGP DACH1 ZNG1B CERS1 PEPD SLC40A1 PEX7 SLFN12L DMKN TMEM126B MYL12B CCDC106 DENND1B TATDN1 COMMD8 NAPG ITGAV FGFR1OP2 METTL18 MTLN ARV1 ASCL5 SEMA5A USP14 VAMP4 MAP1LC3A ITGAE ZMYND11 RAB12 LRIG3 VPS45 ATP6V1G3 PABPC4L PHF3 SH3BGRL PLA2G7 COX20 STX6 KLHL4 TCEANC AKT3 BPHL PDE10A FAAH ARL3 CISD1 ERO1B EMB ZNF540 INKA1 CRISPLD1 OPTN IFT80 IDNK PCSK2 OSTM1 ECPAS STRAP TRMT1L VAV3 INTS13 NSL1 RPS29 CD46 KLRF1 YPEL3 EIF2A YES1 NDUFA5 CNTD1 NUDT12 COA6 TRIM9 NUCKS1 DENND5B ZNF292 ATXN3 PPA2 DSE ABHD18 PPFIA4 UBE2G1 DDX59 TCEAL8 PDE7B PRKAB2 ZNF573 MFSD8 ANP32E DERA PRKAR2B CPSF2 GPM6A SYT6 SAT1 PHF20 SRSF6 SEPHS1 PLS3 AZIN2 INSIG1 OST4 UGGT2 TINAGL1 TUBGCP5 TMEM38A SFT2D3 NDRG2 INPP5A JAM2 ZNF436 ME2 KBTBD4 BANK1 ZBTB41 NUDT5 SLC37A3 CASP8AP2 CCDC121 ZFYVE21 ATP5F1C SLC43A2 ZNF397 DYNLT3 SGCA GALNT1 ADAP2 THNSL1 PRELID3B HMGCLL1 EMP1 RPA1 C11orf96 BATF3 NAP1L2 EPGN CALM1 GDI2 GTF2IRD2B SEMA4D ALOX15B CDC50A FSAF1 ERG28 RHPN2 SLC1A1 GALNT12 ODR4 GOLT1B PXMP2 TMEM65 SCYL3 ORC3 MAP2K4 RUSC1 ARL9 PRDX6 NKX2-3

Column: Table2.XLSX-G5-specific_down_only_top_500-EGR2
Genes (443): VGLL4 SH3BP4 SNX33 NR4A3 OGG1 SLC39A7 TUBB TBC1D13 CXCL2 TAP2 CD81 BYSL PLEKHG4 NUP153 COL4A6 ELL LSS TPK1 VEGFA ATP13A1 KIAA1217 CAPN1 MT-ND2 HSPB8 SYNJ2 E2F3 BRPF3 TBCCD1 TIAM1 DNER ELF4 SLC37A1 ABCG2 HPCAL1 NLRC5 BIN3 SF3B2 FERMT1 COL13A1 PARP14 CCDC86 CDC14B FURIN CYTH2 ADAMTSL1 FPGS TAPBP HELZ2 CAPS EYA3 SAFB SRF TIMP4 UBR2 CTBS OTUD4 UPF1 COL6A2 MCOLN1 POLR3D OSBPL10 INCENP ADGRG1 VSIR FANCC GPR37 HCFC1 MIS18BP1 SLC35E4 SORBS3 SLC35A4 CXCL8 PSMC5 TNFAIP2 MAP4 BHLHE40 GYS1 ANK1 DTYMK ARSJ IER3 NSUN3 IFT122 SMAD3 PELI2 MAPKAPK3 WDR77 PSCA LDLRAP1 INTS10 KDM7A DOCK10 PLXND1 GLDC RXRA RIPK4 LAMB3 TMEM255B PRPF19 LRRC10B FGF12 CCDC15 SOD2 HMBOX1 CARM1 PTRH2 ARHGEF7 TFAP2A ATP8A1 ZNF550 FTSJ3 SAMD4B AARS2 TBX3 RNF19B VTN PPT2 SBNO2 IGFBP4 MYH9 BOK DDX31 CSNK1D REXO4 RPTOR IL11 ARHGAP31 GLT8D2 DNMT1 MSN HFE PRRC2B DEPDC1 NUP188 SSBP3 ANKRD52 KAT5 KCNK5 ETV5 ABCF3 DPYSL3 RAD54L2 DOT1L SRFBP1 PKNOX1 ACAN PSD4 NIBAN2 GPAT3 CLIC1 ARHGEF18 GATA4 EFHD2 PTPRU VANGL1 CLCA2 SIN3A FASN HOMER3 ACOX2 MOB3C PLIN3 BST2 TEPSIN DRAP1 POLH TMEM108 LRIG2 MDGA2 ZER1 NINJ1 D2HGDH MCM3 IKBKE ATP1A1 TMEM115 PTPRM SCN5A KMO NAALAD2 C11orf24 TACO1 GLE1 GPC5 VAV2 AP5B1 NFKB1 ZNF717 TRAF6 MAP4K4 ABTB2 NRM TMEM164 SMARCD2 DPP9 MOCS1 RHBDF2 WBP2 EIF2D IL17RC MED26 ABL1 LRP4 IRF1 CCND3 NELFB MEFV NEO1 HLA-DRB5 ZFTA LCAT APOL3 GTF3C5 KLF10 PSG5 CHAC1 CSMD3 QTGAL DCLRE1B KIAA0040 F3 RTKN RAPGEF2 PHEX PLPPR2 DDX49 CRISPLD2 PLEKHM2 TCOF1 CCL5 GPSM1 FLNC USB1 SYNE1 SLC25A32 ZNF214 PHRF1 H1-10 BAIAP2 KDM5C HGS CCBE1 ITGB2 HLA-E FBRS PPP1R18 SLC7A5 SERPINB7 MAFG VPS37C TRIM8 NEU3 ATXN7L2 NDN MT1E SMOC1 PRMT6 LRCH4 VEPH1 GFOD1 CUEDC1 RP1 FAM163B PLEKHO2 EHD1 TMEM41A ZNF518B PGS1 CIZ1 HNRNPUL1 EEF2 MAP2K2 RBM22 CRYBG1 CDC37 CAMK1 GPATCH2L SPATA2 SLC38A10 AFAP1L2 CAPN5 SIPA1 RNPEPL1 UBE2O GPRIN1 ANTXR2 SLPI SPATC1L MICB PRRC2A ZNFX1 ZNF559 MEN1 IER2 SCN3A CD79B TUBB2B STAT5A SLC37A2 PPP2R5D TRIM32 ALDOA FLT4 ARHGEF2 AGPAT2 ZBTB40 BCL2L1 FREY1 BAG6 KLF7 EDNRA TBCD RNF122 INPP5E DNMBP XXYLT1 ZNF217 NPC1 LAPTM5 MAGI1 TRHDE RBM14 TMEM39A CCNQ ITPR3 NOTCH4 KRT71 RAB1B UBA1 EXTL3 MRPL58 EFNB2 WDR72 TRIM21 REEP4 SEC13 TTF2 CNN1 NARF IFRD2 PRPF38A GALNTL6 SLC2A6 PCTP URM1 DDX53 ITPRIP SMC1A LRRC49 RELB CXXC1 TICAM1 RHOG SMTN NR6A1 PHLDB2 RNF220 SLC15A3 MAGEH1 MATK JMJD6 IRF7 MAST2 IFITM1 IL3RA TPM3 MAGEA8 RNASEH2C CSF1 TUBB2A USP19 PRKD1 CD14 PLAT GDF6 TMEM63B MEST JARID2 PFKL PTPRH SCAMP2 STK40 IFI6 CASQ2 NFKB2 SHROOM2 USP54 APOL1 FAM167A ZNF808 TBX20 TTLL4 FYN MED27 PTPN1 SAMD4A RCC2 GTPBP2 ABCF1 KIFC1 DAPK3 AKAP1 ILRUN MFHAS1 EHBP1L1 B3GALT5 GOLGA7B DNM2 RPS10 EPHA2 RAPGEF1 SMPX CAVIN3 SMARCD1 APEH ZNF282 SPATA13 GCH1 ACTBL2 TJAP1 ARHGDIA LIMD2 EEIG1 CAVIN1 PPARD TSKU MARK2 PKP3 DUSP8 SRP68 CLK3 PPP1R26 ACOT7 DTX2 COL27A1 ETS2 PRKCSH JPH1 IL4I1 TLE4 INTS9 TTC4 USP43

Column: Table14.XLSX-TableS9_Suppl_Fig7_CGP_G1_down-Unnamed_1
Genes (35): GAL VNN1 IFIT3 MEOX2 SATB1 PDE6G RAPH1 QSER1 SPEN GALNT15 KLF12 CAGE1 COL11A1 MDC1 SPINT1 SPON2 PDZRN3 FABP4 FAM110B ANKRD11 FRMPD3 CBL PALMD SPN PDPN C9orf72 BLACAT1 KCND3 HSD17B8 NUDT10 MKI67 LOC102724200 CTH SNX32 CFAP58

Column: Table3.XLSX-all_G15_genes-Unnamed_7
Genes (5): PROS1 CYP1A1 AOX1 MAOA TTPA

Column: Table3.XLSX-G15-specific_up_only-ABR
Genes (186): TMEM37 H2BC26 GGT7 CIB2 SEMA3E BHLHE23 PYGO2 MYO1C ETNK2 AHNAK2 GBA1 HAUS7 WSCD1 FAM3A STX8 THYN1 RPP25L C1R PSMG3 FAS FSCN1 CEP68 C1orf35 TRIM24 BRSK1 ARID3A TTYH3 SNAP47 ZNF839 CAND2 MNT CBX6 ATP2A3 TBL2 NAPRT RARRES1 YDJC SAMD14 CYB5A PITPNA LIPT2 GALE EFNA2 HNF4G FBXW4 TPBG PRKCZ RPH3AL EXOSC1 TNNT1 PNPLA3 TKFC HAX1 SLC25A35 EMC6 YBX3 NEURL4 ECI1 LRRC14 FADS3 DTX3 CORO2B ACOT1 SCO2 TTC39B NDUFA3 RELL2 SHROOM3 DIP2C DCP1B POGK NTN1 CTIF HAAO PCBP4 MZT2A CHLSN CCDC184 HSPA2 TEX22 PRELID3A PCDHGA1 PLLP CHRNB1 KCNH3 TRAF5 ZSWIM5 GCAT WDR81 NHLRC1 DECR2 GTPBP6 GAPDH ERCC2 WDR18 ANKRD63 ADSS1 BIN1 POU6F2 UGT3A2 HSPBP1 SYT17 KCNH1 PANO1 SRI FGF22 TMEM276 EARS2 C17orf114 WNT6 ATP13A2 ZMYM3 F2RL3 TRIM62 ZNF384 RAD51D NEURL1 DNAJC4 PARM1 C17orf100 BRF1 SCRN2 PCSK9 TMEM141 NIPSNAP1 ZBTB42 CCS GHDC LEF1 ZNF503 CNN2 PCNX2 KDM5A PEG3 HCRTR2 ZBTB47 GLI2 ZBTB48 SLC4A2 B4GALT7 TMEM198 TMEM25 SLC22A17 DNAJB2 THBS3 MANEAL VIPR1 PLEKHO1 SLC37A4 IL17RA CNTFR VPS28 KHDC1 FAM184A LARGE2 PMM2 RHBDD2 TIGD6 BMERB1 ZNF594 PTGFRN VCX SHE USP21 CKB SSC4D CPT1C FIZ1 SGIP1 C2CD4C FADS2 HOMEZ ANO1 CDX1 B3GNT9 CYS1 HOXA6 CYTH3 NRP2 NEURL3 MIDEAS COL23A1 THAP7 SOCS1 PIK3R5 CHSY3

Column: Table3.XLSX-G15-specific_down_only-ABCA10
Genes (181): ARHGAP29 SLC35A3 MYSM1 TGS1 PPP6C CSTF3 PRKAR1A YPEL5 TAB3 KDM3A SRSF11 CEP95 TTC14 MATR3 EIF4A2 AFF4 ZNF670 UBE2E1 PPM1L PDCD6IP SELENOF PRDM8 TMEM87B C5orf15 TG ZZZ3 ZKSCAN8 ARSL RB1CC1 GLCE FGGY MRPS25 STXBP3 GRIN2A XKR4 SLC25A16 TGFBR3 R3HCC1L FOSB ACSL4 TIFA EVI2B RABGAP1 DUSP28 CASK TMEM74 ITGB3BP ARAP2 CADPS2 CALB2 RNF6 CHRM3 CSF2RA LCOR LGALS8 SNX16 CAMK2A TMPRSS2 GTF2B NMB CHCHD4 TAF8 SLC38A2 TUBD1 FZD3 ING1 ATG12 RPGR ZNHIT6 ATP6V1B2 HSPA13 SEC24A C6orf62 RAB27B SKP1 ITPRID2 TENM2 PKIA PHF7 MSI2 WDR48 SLC39A10 ART5 GJC1 BLOC1S6 SELE ZNF143 SNRNP48 HIPK1 CAPZA1 BIRC2 PTRH1 DDX39B PRKCI OVGP1 CRLF2 ABI3BP PCDHA8 TRIM37 C8orf88 GNA15 SLC36A4 PERP ALG13 CEPT1 MYEF2 TGFBR1 ITGA2 GGH SPOCK3 ZNF736 COQ10B DHX40 C6orf58 VCPIP1 PSMD12 TSPAN6 POC1B ATP1B1 SCAMP1 ZBBX TMEM123 CEP112 PCDHB12 FBXO9 CLK4 CRYZ BEND7 REPS2 RBM7 BAAT FNIP1 DPY19L4 AR PLS1 EPG5 FBXL3 CTNNAL1 HERC4 ZBTB34 TMT1A CASP1 CAB39L ERI1 BST1 C7 CSNK1G3 NAB1 UGT8 RSBN1 RORB SOCS5 PKIB CEP43 ICAM4 DDX5 C21orf91 RPS6KB1 ABCD3 IRAK4 NAMPT HECA CCDC68 FAM133B ABRACL TAF13 AHR STK17B TRIM33 CXADR PELO MORC3 USP16 LTN1 JAK2 RNFT1 ATP6V1C1 CADM3 PKN2 GLRA3 PDP1

Column: Table9.XLSX-TableS6a_Fig8a_Hallmark_G5_upr-Unnamed_1
Genes (352): MBOAT2 PFN2 ATP5F1C ECPAS RFLNB DAAM1 SYT14 TMEM126B PFDN4 ATG4A LPAR6 YES1 RPA1 DNAL1 WWTR1 COX20 NECAP1 PLPP1 SYT6 LAMA5 CLEC2B PRELID3B NDUFS4 AZIN2 ARHGAP5 UBE2G1 MGST3 SMIM26 PHF3 DACH1 DYNLT3 NADK2 ACBD6 NAPG RILP RANBP6 NDUFA5 TNFRSF11B ZMYND11 GALNT1 HOPX ADAP2 GREM1 ARV1 NEURL2 CERS6 ADAMTSL3 COX7A2 RAB12 NUCKS1 FUT1 PDE10A TINAGL1 ZBTB41 YWHAE IFT52 ZNF292 ALDH6A1 NSL1 CNTN2 ETFRF1 MIF4GD MRPL1 SINHCAF STRAP UCP2 EPGN TSEN15 RPL26 ZBTB8B TMEM65 RASSF8 RHOU POLR3GL IMPACT SEMA4D ZNF790 CNTD1 FAM133A CHCHD1 MFSD8 RWDD2A RPGRIP1L OSTM1 TCEANC TATDN1 YPEL3 USP14 GJD3 ZNF607 TMEM38A SPINT2 GMPS SLC1A1 RPS29 GSG1L EPS8 INKA1 ORC3 DICER1 LEPR LIX1L NMRAL1 FBXO22 BATF3 SNAI1 LRIG3 VAMP4 RAB4A PRPF40B PAM VPS45 CDC50A IDI1 SLC40A1 SLC9A9 SAMD11 ACP6 ARL9 ERG28 CCDC106 VAV3 GPR88 PHF20 NKX2-3 PLA2G7 ATXN3 GALNT12 GYG1 GDI2 KLRF1 DMKN FAM149B1 SEPHS1 UCHL5 FAAH ATP6V1G3 PABPC4L ARL3 FSAF1 SH3BGRL GOLT1B INTS13 CA5B NCOR2 JAM2 DENND1B C1orf53 PAQR9 TSNAX NBPF3 MNMIP1 THNSL1 DDX59 DAPK2 KLHL4 ALX4 BANK1 ITGAV TXNDC17 OXCT1 ZFYVE21 ABCA8 ANP32E DOK7 GTF2H3 RESF1 MAP2K4 CPSF2 NUDT5 MYO6 SMIM8 CNPY2 NPL IDNK MC1R ZC3H6 SAT2 FBXO41 TUBGCP5 AFG3L2 TCEAL8 ELOVL4 SLFN12L GPR180 PRDX6 DDT SAT1 COA6 SEMA5A CISD1 TIMM9 PPCS SLC46A3 KIN SCFD1 ME2 TRMT1L PPP1R3C INSIG1 CERS1 BCKDHB MYL12B AKT3 SCYL3 COX7C ZNF181 SOCS2 LRRCC1 RHPN2 ABCB7 SFT2D3 PPFIA4 PDE7B CRISPLD1 OST4 HYKK TMCO1 PIGP MAP3K7 ITGAE DERA FAM169A INPP5A METTL18 PCSK2 NAP1L2 FBXO4 HACD1 SPAG16 RECQL LIMK2 IFT57 OPTN PLS3 GPM6A ZNG1A TATDN3 FRAS1 SRSF6 GPR27 MAGI2 HLTF GPR160 CD55 MEGF6 TRIM9 PDGFD CD46 EMB CENPV ZNF397 ALOX15B PPEF1 SC5D C1QBP SELENOT MORN2 ZNF540 TIPRL COMMD8 PEPD ZNF573 LGALSL C11orf96 EFNA3 GJB2 SLC37A3 ATP5F1E EHBP1 HMGCLL1 SCCPDH ARPC5 SNAPC5 KIAA0753 ZNF232 UFC1 LIN7B TMSB4X PIK3CG CALM1 ZFP30 DDAH1 RRP15 SMYD2 RO60 GTF2IRD2B HOXA13 ZNG1B FGFR1OP2 RERG MTERF2 MDH1B CCDC121 ERGIC2 STX6 DERL2 EMP1 MTLN DNM3 BPNT1 NUDT12 AGTPBP1 ZNF436 SLC22A3 SYNCRIP BPHL TMEM183A HIBADH GPCPD1 ERO1B DSE PRKAR2B RNGTT GCNT4 KCNJ6 IFT80 ABHD18 PRKAB2 ASCL5 PXMP2 PLXNC1 UGGT2 DDHD2 CHN1 SGCA FAM217B RANBP17 KCTD3 KLHDC2 PPA2 NOSTRIN SLC43A2 CASP8AP2 PEX7 SCT KBTBD4 RUSC1 ODR4 METTL5 EIF2A AK3 NLRP11 SEC23A DUSP12 MED21 SMAP1 NDRG2 MLF1 MAP1LC3A DENND5B MUC15

Column: Table6.XLSX-TableS3_SupplFig5_GOBP_G1_down-Unnamed_1; Table13.XLSX-TableS8d_Fig9d_CGP_G15_downreg-Unnamed_1; Table7.XLSX-TableS4d_Fig6d_GOMF_G15_downreg-Unnamed_1
Genes (182): SLC25A16 YPEL5 GLRA3 SLC35A3 C6orf58 CSF2RA ZBTB34 ART5 ARHGAP29 TMEM74 RNF6 C21orf91 DHX40 ABI3BP SLC39A10 ITPRID2 SLC38A2 PDCD6IP EIF4A2 PPP6C TMPRSS2 REPS2 PKIB SNX16 STK17B BEND7 DUSP28 CCDC68 OVGP1 FBXO9 CEP112 DDX39B MYSM1 MYEF2 PRKCI RPGR DPY19L4 ITGA2 ZNF736 LTN1 PRDM8 CXADR SPOCK3 TAF8 VCPIP1 CRLF2 GTF2B RBM7 SLC36A4 PPM1L NMB NAB1 STXBP3 TGFBR1 TRIM37 RABGAP1 PHF7 TRIM33 TIFA CEPT1 BIRC2 ICAM4 PLS1 CAPZA1 CAB39L POC1B ATP1B1 UGT8 CADM3 RSBN1 HIPK1 JAK2 PKIA TENM2 ZBBX CSTF3 HERC4 CEP43 FOSB MRPS25 SELE EVI2B BST1 PTRH1 USP16 FZD3 PELO SCAMP1 ABCA10 FBXL3 PCDHB12 NAMPT SELENOF MSI2 ABRACL ABCD3 HECA CLK4 ZKSCAN8 SOCS5 PRKAR1A ZZZ3 ZNHIT6 GLCE TUBD1 FGGY UBE2E1 SNRNP48 CAMK2A CHRM3 TMEM87B ERI1 ZNF143 BLOC1S6 PCDHA8 RAB27B CASP1 ZNF670 ACSL4 CALB2 C6orf62 KDM3A PERP ALG13 CASK RORB HSPA13 GNA15 COQ10B XKR4 GGH ITGB3BP ING1 PSMD12 ATG12 TG WDR48 CEP95 AHR TMEM123 TMT1A MATR3 RNFT1 FNIP1 AR C8orf88 C7 SKP1 LGALS8 ARAP2 TGFBR3 R3HCC1L GJC1 TTC14 FAM133B CHCHD4 EPG5 TAB3 PKN2 BAAT CADPS2 PDP1 ATP6V1C1 AFF4 RPS6KB1 C5orf15 CSNK1G3 GRIN2A SRSF11 RB1CC1 LCOR SEC24A MORC3 ARSL CRYZ TGS1 IRAK4 TSPAN6 ATP6V1B2 TAF13 CTNNAL1 DDX5

Column: Table11.XLSX-TableS7a_SupFig6_Hallmark_G1_up-Unnamed_1
Genes (38): LRRC4C SLC29A2 FUT1 MPPED1 GAP43 PSMB6 PLCXD2 TULP3 EPHA5 OMD SFXN2 OSR2 PSEN1 METTL25B SEMA3A ACLY EPPK1 MYT1 CHRM5 NFAM1 RANGRF SMKR1 PDCD2L PDE11A HEXIM2 SMIM43 KCTD11 GPR132 GIPC3 ASPN ZFYVE1 UCK2 WNT4 FANK1 GPX3 AK7 FMO2 MOAP1

Column: Table4.XLSX-TableS2a_Fig5a_GOBP_G5_upreg-Unnamed_1; Table13.XLSX-TableS8a_Fig9a_CGP_G5_upregul-Unnamed_1; Table7.XLSX-TableS4a_Fig6a_GOMF_G5_upreg-Unnamed_1; Table8.XLSX-TableS5a_Fig7a_KEGG_G5_upreg-Unnamed_1
Genes (351): NUDT5 PDE10A USP14 C1QBP SEMA5A SAMD11 CERS6 EPS8 PDE7B PLS3 MLF1 NUDT12 THNSL1 CCDC121 RFLNB SCCPDH UBE2G1 ATP6V1G3 GJB2 DDHD2 MED21 SLC40A1 PFN2 PPEF1 BATF3 FRAS1 MC1R INPP5A PIGP LRIG3 YES1 GPR88 JAM2 PPCS GDI2 HOXA13 CRISPLD1 FAM149B1 MFSD8 RPGRIP1L ECPAS ITGAV DERA SLC43A2 NSL1 SOCS2 TINAGL1 SLC1A1 GYG1 KLRF1 IDNK NDUFA5 TNFRSF11B UCP2 MBOAT2 SEC23A EMB FBXO4 RO60 DNM3 LAMA5 INSIG1 NLRP11 MAP1LC3A YWHAE DNAL1 CHN1 SNAPC5 ABHD18 GCNT4 BPHL ARPC5 NDUFS4 OSTM1 KLHDC2 GMPS TSEN15 ABCB7 KIAA0753 PEPD ERG28 MEGF6 SMAP1 ASCL5 UFC1 SPINT2 TIPRL SFT2D3 CA5B SGCA ACBD6 SINHCAF GREM1 EFNA3 GSG1L ODR4 PAQR9 IFT52 PDGFD SPAG16 ARL3 ERO1B VAMP4 VAV3 FGFR1OP2 ITGAE SEMA4D INKA1 ZNF292 TMSB4X TRIM9 METTL18 PRKAB2 COX7A2 SCFD1 FBXO22 GTF2IRD2B COX7C TATDN3 ERGIC2 IFT80 MORN2 ATXN3 CNTN2 RAB4A NBPF3 FBXO41 RHOU SYNCRIP GPR180 PPFIA4 COA6 RUSC1 KLHL4 ZNF397 CHCHD1 TIMM9 SCYL3 MYO6 HLTF KCNJ6 ZNF607 ZNF436 PRPF40B ELOVL4 PEX7 MTERF2 EMP1 ATP5F1E AGTPBP1 DDT GPCPD1 FAAH YPEL3 AZIN2 COX20 ZFYVE21 CLEC2B SMIM8 ATG4A SLC46A3 GJD3 CASP8AP2 TMEM65 NDRG2 DYNLT3 MUC15 ZNG1A ALOX15B MYL12B BANK1 RNGTT SAT1 ALDH6A1 SCT RPA1 LGALSL HACD1 ANP32E C1orf53 CNTD1 PLA2G7 RANBP17 GTF2H3 GALNT1 NUCKS1 SLC37A3 ORC3 METTL5 TMEM183A MAP2K4 GALNT12 DENND5B HMGCLL1 SNAI1 SELENOT RWDD2A SAT2 DAAM1 DERL2 NADK2 DOK7 ACP6 IDI1 SC5D NEURL2 STRAP DSE ME2 CDC50A HYKK TXNDC17 VPS45 PIK3CG CD55 RECQL SRSF6 PCSK2 RAB12 SYT14 TMCO1 KBTBD4 RASSF8 ARL9 MIF4GD KIN SLC22A3 SLC9A9 MAGI2 ZNF573 ZBTB41 PRELID3B C11orf96 BPNT1 CALM1 MDH1B FAM169A IMPACT TSNAX TMEM126B ZNF540 LIX1L MGST3 NKX2-3 MTLN PPP1R3C KCTD3 ZFP30 MRPL1 ZC3H6 NAP1L2 AKT3 LIMK2 CNPY2 ATP5F1C DENND1B DDAH1 ETFRF1 RERG PLXNC1 ARHGAP5 SH3BGRL OST4 FSAF1 ARV1 CERS1 ZMYND11 PHF20 PRDX6 ALX4 RESF1 SYT6 OXCT1 BCKDHB GPM6A NAPG SMYD2 RPL26 ZBTB8B IFT57 GPR160 AFG3L2 PAM NCOR2 AK3 DDX59 NPL COMMD8 ABCA8 PLPP1 GPR27 LEPR LRRCC1 PRKAR2B RRP15 HIBADH GOLT1B DICER1 EIF2A EPGN ZNF181 PPA2 SMIM26 DMKN TCEANC CPSF2 TMEM38A DAPK2 LPAR6 PXMP2 RANBP6 PABPC4L ADAP2 ZNF790 NMRAL1 ZNG1B OPTN CD46 LIN7B PHF3 CCDC106 RPS29 SEPHS1 EHBP1 FAM133A FAM217B INTS13 RHPN2 CISD1 DACH1 ADAMTSL3 MNMIP1 TRMT1L SLFN12L RILP ZNF232 MAP3K7 NECAP1 DUSP12 WWTR1 TCEAL8 PFDN4 STX6 POLR3GL TUBGCP5 UCHL5 HOPX UGGT2 NOSTRIN TATDN1 CENPV

Column: Table1.XLSX-all_G1_genes-Unnamed_7
Genes (8): TTPA ANGPT1 SDHC SSPN PROS1 SMOX VNN1 MAOA

Column: Table1.XLSX-G1-specific_up_only-ACLY
Genes (36): FMO2 SMIM43 METTL25B SLC29A2 OSR2 RANGRF GIPC3 ZFYVE1 GPR132 LRRC4C SEMA3A PSMB6 TULP3 PSEN1 MYT1 GAP43 CHRM5 SMKR1 MOAP1 SFXN2 HEXIM2 FANK1 WNT4 KCTD11 AK7 PDE11A NFAM1 MPPED1 OMD GPX3 ASPN PDCD2L EPPK1 PLCXD2 EPHA5 UCK2

Column: Table1.XLSX-G1-specific_down_only-ANKRD11
Genes (34): CFAP58 FRMPD3 SNX32 CTH NUDT10 MEOX2 KCND3 RAPH1 SATB1 FABP4 FAM110B LOC102724200 QSER1 SPEN MKI67 SPON2 CBL GAL PDZRN3 BLACAT1 PDPN PALMD SPN PDE6G COL11A1 HSD17B8 SPINT1 C9orf72 GALNT15 IFIT3 MDC1 VNN1 CAGE1 KLF12

Column: Table10.XLSX-TableS6b_Fig8b_Hallmark_G5_down-Unnamed_1
Genes (445): SAMD4A RPTOR DEPDC1 GLT8D2 CRISPLD2 TMEM164 TACO1 APOL3 NINJ1 ZNF518B ATP13A1 ARSJ STAT5A AKAP1 HPCAL1 MED26 TUBB EIF2D QTGAL BAIAP2 PKNOX1 MOB3C SIN3A ARHGAP31 COL27A1 GOLGA7B ABL1 NLRC5 TBCD ZNF717 PRPF38A RNF19B PHLDB2 SMPX RPS10 NELFB BST2 DPP9 SLC35A4 MSN FERMT1 LRCH4 GPATCH2L TBX3 PRKCSH EFHD2 EHBP1L1 C11orf24 PLIN3 LRRC49 CAPN1 PRMT6 CSF1 SLC2A6 ACOX2 CCND3 MT-ND2 INTS10 HLA-DRB5 DOCK10 PTPRU ACOT7 IFI6 GPR37 MEST TCOF1 NIBAN2 DDX53 DUSP8 EDNRA TICAM1 COL4A6 ARHGEF7 KDM5C SPATA2 CRYBG1 CD81 SMAD3 MAPKAPK3 PLPPR2 HELZ2 NR4A3 SORBS3 ARHGEF2 IRF1 IFITM1 KLF10 FGF12 DNM2 TRIM32 PPP2R5D EGR2 EEIG1 TMEM255B ETS2 IGFBP4 PCTP RNPEPL1 IER2 ARHGEF18 CD79B TRHDE TRIM8 GYS1 RNF122 TAP2 VEGFA PELI2 CAPS IL11 IL4I1 GATA4 NR6A1 BIN3 PLXND1 TTF2 CCBE1 SYNE1 ITPR3 NAALAD2 FANCC TPK1 MDGA2 DCLRE1B PTRH2 SMOC1 ZER1 DDX31 EXTL3 KIAA0040 TBX20 CTBS RELB SCAMP2 ACAN NPC1 TIMP4 KAT5 XXYLT1 GPAT3 RBM14 SIPA1 ABCF1 MAGEA8 TJAP1 IRF7 EYA3 SAFB TEPSIN ARHGDIA MFHAS1 LRP4 DTYMK OSBPL10 TSKU RBM22 FAM167A FURIN KCNK5 TMEM41A ABTB2 TUBB2B CXXC1 POLR3D PLEKHG4 EFNB2 CCNQ SYNJ2 HOMER3 VANGL1 ACTBL2 NDN MICB HLA-E HCFC1 TMEM115 REEP4 RCC2 TAPBP IER3 HFE APEH FLNC CARM1 PHEX TMEM63B B3GALT5 BYSL ELF4 SLC37A1 PPP1R18 SPATC1L CCL5 NRM JARID2 PFKL MAGI1 SAMD4B CLCA2 DPYSL3 LSS ZNF550 SMC1A GPC5 SSBP3 NEU3 TBCCD1 DNER MAGEH1 AARS2 SH3BP4 COL13A1 ATP8A1 GALNTL6 RHBDF2 MCM3 VGLL4 BCL2L1 SPATA13 PRKD1 FASN LRIG2 PLEKHM2 SLC37A2 ZNF808 TBC1D13 APOL1 LCAT HNRNPUL1 ITGB2 ABCF3 PSMC5 CUEDC1 RIPK4 LRRC10B ELL URM1 INTS9 ATXN7L2 RNASEH2C TIAM1 UBA1 LIMD2 NFKB2 SRP68 INPP5E RTKN USP19 SLC25A32 ADGRG1 SLPI RHOG RNF220 HGS RAPGEF2 PPT2 PLEKHO2 JPH1 GTPBP2 STK40 VEPH1 MRPL58 MIS18BP1 TUBB2A FBRS HSPB8 PSCA GPRIN1 DDX49 CLK3 IL3RA LAMB3 ANTXR2 KRT71 ZNF214 E2F3 JMJD6 RAD54L2 MT1E CDC14B MEFV TRIM21 SMARCD2 GTF3C5 SLC15A3 PRRC2A ZNF217 CLIC1 ITPRIP RXRA SERPINB7 ILRUN PSG5 FLT4 AP5B1 H1-10 MOCS1 SBNO2 CIZ1 ANK1 AFAP1L2 TRAF6 IKBKE BHLHE40 BOK PHRF1 KDM7A NUP188 CAVIN1 DRAP1 SLC35E4 EHD1 OGG1 MARK2 MYH9 MATK TMEM108 WDR77 CSNK1D ANKRD52 FYN SRFBP1 CAPN5 PGS1 COL6A2 CYTH2 NUP153 PRPF19 TNFAIP2 USP54 IFRD2 GCH1 CHAC1 ADAMTSL1 MAP4 CXCL8 NOTCH4 TLE4 RP1 KIFC1 FREY1 GLE1 HMBOX1 PSD4 FPGS OTUD4 PARP14 UBR2 WBP2 USP43 POLH IL17RC SHROOM2 MAST2 CCDC86 ZNF282 PTPN1 MEN1 ZFTA PTPRH D2HGDH PLAT PTPRM EEF2 TMEM39A NARF BAG6 NFKB1 ATP1A1 WDR72 GLDC VSIR MAP4K4 USB1 FTSJ3 CCDC15 MED27 EPHA2 TTLL4 PKP3 TPM3 KIAA1217 FAM163B ABCG2 SF3B2 SCN5A DOT1L PPP1R26 PRRC2B ZNF559 REXO4 NSUN3 RAPGEF1 SLC38A10 DNMT1 VPS37C ETV5 UBE2O IFT122 DTX2 ZNFX1 VTN SMARCD1 SRF GFOD1 GDF6 NEO1 INCENP KLF7 SNX33 SMTN CXCL2 TFAP2A LDLRAP1 CDC37 CASQ2 SLC7A5 TTC4 KMO DAPK3 MCOLN1 AGPAT2 F3 CAMK1 ALDOA SOD2 MAFG SCN3A CNN1 RAB1B GPSM1 ZBTB40 CSMD3 CD14 CAVIN3 BRPF3 FUT1 MAP2K2 UPF1 VAV2 PPARD LAPTM5 DNMBP SEC13 SLC39A7

Column: Table12.XLSX-TableS7b_S_Fig6b_Hallm_G15_upr-Unnamed_1
Genes (188): C17orf114 UGT3A2 ZBTB47 KCNH3 TMEM37 PMM2 HCRTR2 ZNF503 CHLSN AHNAK2 CORO2B F2RL3 HOMEZ ACOT1 CPT1C SRI CKB MIDEAS PEG3 EFNA2 HNF4G SCRN2 GHDC NIPSNAP1 BRSK1 PANO1 PYGO2 STX8 TIGD6 SHE EXOSC1 ZBTB42 TRAF5 TTYH3 CTIF GTPBP6 NHLRC1 MZT2A FADS3 RELL2 NEURL1 DTX3 GLI2 SLC4A2 CYB5A ERCC2 LRRC14 PNPLA3 PCNX2 TRIM24 DNAJB2 HAX1 THBS3 COL23A1 THYN1 GGT7 FIZ1 LEF1 WSCD1 PRKCZ IL17RA ZMYM3 TKFC FAM3A TEX22 SHROOM3 CEP68 C17orf100 TMEM141 HOXA6 POU6F2 NAPRT BRF1 SGIP1 PCSK9 CHSY3 EMC6 YDJC PSMG3 ANKRD63 WNT6 WDR81 PLEKHO1 C2CD4C LARGE2 USP21 TMEM198 ZNF839 CCS LIPT2 SOCS1 PIK3R5 CAND2 TTC39B ATP2A3 VCX C1orf35 ABR NTN1 RHBDD2 BHLHE23 CHRNB1 SNAP47 CIB2 KCNH1 SYT17 SAMD14 TNNT1 SLC25A35 PCBP4 TMEM25 GAPDH SLC22A17 CDX1 B3GNT9 CNTFR FSCN1 HAUS7 FADS2 KDM5A WDR18 TRIM62 THAP7 HAAO ECI1 TPBG GCAT EARS2 SEMA3E MYO1C GBA1 DCP1B DNAJC4 DIP2C ZNF384 MNT YBX3 MANEAL VIPR1 ZNF594 CYTH3 H2BC26 PCDHGA1 RARRES1 BMERB1 FUT1 PITPNA PLLP FBXW4 BIN1 NDUFA3 ARID3A CNN2 FGF22 RPP25L CCDC184 PARM1 KHDC1 TBL2 TMEM276 NEURL3 HSPBP1 CYS1 POGK GALE ZBTB48 NEURL4 ADSS1 ETNK2 B4GALT7 ANO1 SCO2 C1R RPH3AL SLC37A4 DECR2 VPS28 NRP2 RAD51D PRELID3A SSC4D CBX6 PTGFRN ATP13A2 ZSWIM5 FAS FAM184A HSPA2

Column: Table5.XLSX-TableS2b_Fig5b_GOBP_downreg-Unnamed_1; Table13.XLSX-TableS8b_Fig9b_CGP_G5_downreg-Unnamed_1; Table7.XLSX-TableS4b_Fig6b_GOMF_G5_downreg-Unnamed_1; Table8.XLSX-TableS5b_Fig7b_KEGG_G5_downreg-Unnamed_1
Genes (444): PGS1 TSKU MT-ND2 IRF1 HPCAL1 DDX49 RPTOR XXYLT1 TIMP4 SPATA2 PTPRU GDF6 QTGAL NARF FBRS ATP1A1 GTPBP2 KLF7 PLEKHO2 ZNF550 LIMD2 KMO DCLRE1B HGS ETV5 UBR2 UBE2O CASQ2 ETS2 CRYBG1 RBM14 TUBB PPT2 KAT5 IFRD2 CSNK1D FPGS VANGL1 MEN1 SMARCD2 FTSJ3 RXRA NPC1 SLC2A6 PTPRH SAMD4B VEPH1 SORBS3 D2HGDH RAPGEF1 CXCL8 MEFV TBX20 ELF4 PTPN1 ABL1 DNMT1 NELFB LAMB3 BOK NRM CD81 SYNJ2 LRP4 SSBP3 CAMK1 PPP1R18 CCDC15 DUSP8 PLPPR2 B3GALT5 INPP5E TRIM32 HLA-DRB5 REEP4 SLC39A7 PLAT OSBPL10 F3 HSPB8 GLT8D2 VTN SLC37A2 ELL CTBS TTC4 ACOX2 PSD4 SIN3A CAPN1 FASN ZNF282 ABCF3 AARS2 DDX53 ATP13A1 PLXND1 ZNF717 PRRC2A ZFTA LRCH4 TRHDE RHOG CLCA2 H1-10 ZBTB40 MAGI1 SLC25A32 TBX3 ARHGEF7 FREY1 STAT5A SMOC1 HNRNPUL1 DRAP1 ARHGAP31 AP5B1 NIBAN2 ZNFX1 PRPF38A COL27A1 CNN1 KLF10 RNASEH2C CCND3 ILRUN IER3 SMPX CIZ1 ARSJ ABTB2 KIFC1 PFKL DNER MAFG INTS9 VAV2 CYTH2 SMARCD1 TMEM39A ZNF217 BAIAP2 TLE4 ITPR3 PSMC5 EHBP1L1 ARHGEF2 CLK3 SRFBP1 AKAP1 BYSL VPS37C SLC15A3 LDLRAP1 TAPBP KDM7A CD79B FYN NINJ1 GLE1 NEO1 RAD54L2 PHLDB2 MCOLN1 MAP4 CHAC1 NSUN3 KIAA0040 CCNQ IFT122 ALDOA UBA1 TIAM1 STK40 GALNTL6 HMBOX1 LRRC10B ACTBL2 TMEM41A SF3B2 HELZ2 SAFB SRP68 OTUD4 USP54 TJAP1 MEST AGPAT2 TUBB2A FLNC TTF2 ADGRG1 IFI6 EXTL3 SMTN CSF1 EFHD2 TMEM255B EPHA2 TEPSIN ARHGDIA HOMER3 TMEM63B ADAMTSL1 ABCG2 FERMT1 POLH SH3BP4 EGR2 ACOT7 IER2 SAMD4A RIPK4 CDC37 DNMBP PRKD1 PKP3 KRT71 MAPKAPK3 NFKB2 CUEDC1 LRRC49 INCENP MOB3C RP1 PTRH2 IL17RC ANTXR2 CDC14B IFITM1 ZNF808 DPP9 ABCF1 POLR3D SIPA1 SNX33 TTLL4 MOCS1 CCBE1 ANKRD52 SPATC1L USP43 ITPRIP ZNF214 GOLGA7B SYNE1 INTS10 EDNRA GPRIN1 CXXC1 MSN TRIM21 CD14 PPARD LRIG2 TBCCD1 MARK2 CRISPLD2 TPM3 TACO1 TRAF6 CCDC86 SCN5A RBM22 IL11 NAALAD2 ZNF559 CAPN5 GFOD1 DPYSL3 JPH1 RAPGEF2 UPF1 NFKB1 TMEM108 IRF7 MAP4K4 BST2 TBC1D13 VEGFA EEF2 TAP2 NR4A3 RPS10 GPC5 DAPK3 ITGB2 RHBDF2 USP19 APOL3 GPSM1 PTPRM HFE TNFAIP2 BAG6 RAB1B DTX2 MDGA2 KIAA1217 GPATCH2L NLRC5 SRF SCAMP2 NUP188 TRIM8 CXCL2 MT1E CSMD3 ZNF518B PRRC2B IGFBP4 CAPS MED26 IKBKE EYA3 ATXN7L2 PHEX BCL2L1 SMAD3 MICB SPATA13 RCC2 FAM167A MAP2K2 RNF19B SCN3A SLC37A1 TUBB2B RELB LSS APEH PLEKHG4 EHD1 NDN TBCD SOD2 SMC1A ANK1 PKNOX1 JMJD6 LAPTM5 TICAM1 VSIR MYH9 FANCC AFAP1L2 PPP1R26 KDM5C PSG5 HCFC1 BHLHE40 JARID2 DNM2 BRPF3 IL3RA COL4A6 KCNK5 SBNO2 PARP14 NOTCH4 PHRF1 WDR72 PLIN3 E2F3 TPK1 GLDC DOT1L PSCA WBP2 MRPL58 TCOF1 PELI2 CLIC1 RNF220 FLT4 GTF3C5 PCTP IL4I1 OGG1 SEC13 PRMT6 TMEM115 APOL1 SLC7A5 NR6A1 HLA-E ZER1 VGLL4 USB1 MAGEA8 COL6A2 GPR37 GPAT3 TFAP2A DDX31 PRKCSH ARHGEF18 LCAT NEU3 NUP153 EFNB2 SHROOM2 RNPEPL1 MATK DOCK10 SLC35A4 ACAN FURIN ATP8A1 MCM3 CCL5 CARM1 BIN3 WDR77 PPP2R5D EIF2D RNF122 MFHAS1 SLC35E4 COL13A1 DTYMK TMEM164 DEPDC1 GCH1 URM1 PRPF19 MIS18BP1 CAVIN1 SLPI MAST2 FAM163B CAVIN3 EEIG1 MAGEH1 C11orf24 RTKN MED27 PLEKHM2 SLC38A10 FGF12 SERPINB7 REXO4 GYS1 GATA4

Column: Table13.XLSX-TableS8c_Fig9c_CGP_G15_upreg-Unnamed_1; Table7.XLSX-TableS4c_Fig6c_GOMF_G15_upreg-Unnamed_1
Genes (187): SNAP47 GAPDH CAND2 ZNF503 EMC6 PCSK9 DNAJC4 PRELID3A SAMD14 COL23A1 FIZ1 ATP13A2 ACOT1 KHDC1 TRIM24 WDR81 CDX1 FAM184A PSMG3 THAP7 FADS2 CCS MIDEAS HAAO CHSY3 SOCS1 CHRNB1 BRSK1 BIN1 DNAJB2 FGF22 GGT7 ABR CNN2 SSC4D PRKCZ HCRTR2 MZT2A MNT ECI1 THBS3 GHDC PYGO2 AHNAK2 BHLHE23 ZSWIM5 FSCN1 SGIP1 FAM3A RPH3AL LARGE2 ZNF384 VPS28 YDJC HNF4G C17orf100 FBXW4 PCNX2 SLC22A17 LIPT2 ZBTB47 TPBG MANEAL TMEM37 PTGFRN POU6F2 CEP68 SCO2 TMEM141 LEF1 USP21 PNPLA3 MYO1C C17orf114 TTYH3 TEX22 CYS1 NHLRC1 VIPR1 DIP2C HSPBP1 GTPBP6 H2BC26 CYB5A SHROOM3 C2CD4C TRAF5 FAS ANKRD63 ZNF594 GBA1 SYT17 ANO1 PMM2 RELL2 NEURL4 ZNF839 ZBTB42 SLC4A2 THYN1 HAX1 EARS2 ETNK2 WSCD1 PIK3R5 UGT3A2 CORO2B HOMEZ NRP2 CPT1C CKB SLC25A35 GLI2 TKFC NTN1 PLEKHO1 FADS3 B3GNT9 WDR18 SEMA3E VCX CIB2 SCRN2 HAUS7 NEURL1 PEG3 PITPNA BRF1 SRI KCNH3 TMEM276 DECR2 C1orf35 STX8 LRRC14 BMERB1 CBX6 NEURL3 POGK RPP25L KDM5A CHLSN RARRES1 PCBP4 GALE ERCC2 SHE DCP1B PARM1 TBL2 SLC37A4 EFNA2 TMEM25 IL17RA NDUFA3 F2RL3 RHBDD2 TIGD6 ZBTB48 WNT6 NAPRT ZMYM3 B4GALT7 ATP2A3 CTIF KCNH1 PLLP HSPA2 NIPSNAP1 TRIM62 PANO1 DTX3 ADSS1 RAD51D TTC39B CYTH3 CCDC184 EXOSC1 YBX3 GCAT TNNT1 HOXA6 TMEM198 CNTFR PCDHGA1 C1R ARID3A
